Paper: PMC10113256
Source: Rummagene, which extracts columns of genes from supplementary tables. Genes are given as human symbols even where the study used another organism, and not in the table's order.

Column: 41467_2023_37462_MOESM6_ESM.xlsx-PSM_level_validation_result-Mapped_Genes
Caption: reported to occur frequently in human cancer21. In the original study21, a total of 47**3**  Supplementary Data 3
Genes (29): ABHD17A, CCDC42, CNNM3, CWF19L1, DPH7, DPP9, ELFN2, GTF2H2C, HAS1, HECW2, METTL2A, MICOS10-NBL1, MPP7, NME1-NME2, NOTCH2, PPRC1, PRKD2, RPL3L, RUFY1, SLC27A1, SPRED3, STK10, SULF1, TFR2, TMED7-TICAM2, TUBB4B, UBTD1, UTRN, WDR88

Column: 41467_2023_37462_MOESM8_ESM.xlsx-missing_protein_identification-gene_name
Caption: and all of them had peptide evidence in multiple datasets (Fig. 6, Supplementary Data **5**)  Supplementary Data 5
Genes (44): A3GALT2, ACOXL, AGBL3, ARGFX, C12orf56, C17orf78, C1orf167, C2orf78, CFAP20DC, CLPSL1, DYTN, FAM110D, GDPD4, GSTT4, HES5, IL1RAPL2, KCNH4, LRRC53, LRRC9, MGAT4C, MGAT4D, MRO, MROH5, NMUR1, OC90, OR2T1, PDZD9, PTGES3L, RD3L, RFX8, RNF215, RNF227, SLC35F4, SMIM41, SPATA1, STPG2, SULT6B1, TTLL3, TTLL8, VSIG10L2, WDR86, WNT8B, XKRX, ZNF804B
